Source: Rummagene, which extracts columns of genes from supplementary tables. Genes are given as human symbols even where the study used another organism, and not in the table's order.

Genes (6): C2, C3, C4A, C5, C6, C7
Column: mmc4.xlsx-Table_S3_NDR_clusters-C1
Caption: Table S3. Different dynamics of nucleosome pattern between SCNT and fertilized embryos, related to Figure 2

Paper: PMC9287678
